Paper: PMC10746608 (part 12 of 37)
Source: Rummagene, which extracts columns of genes from supplementary tables. Genes are given as human symbols even where the study used another organism, and not in the table's order.

Column: 427_2023_709_MOESM4_ESM.xlsx-MITF_Targets_enrichment-Unnamed_15
Caption: goal, we first performed enrichment analyses on the lists of the known targets of **4**  Supplemental data file 4. GO analyses of TFs KLF4, MITF, NR3C1, and SOX2. (XLSX 2673 kb)
Genes (90): ACTR1B, AKT3, ANKS1B, AP1G1, APC, ARHGAP35, ARHGDIA, ARHGEF11, ATG14, ATP6V0B, ATP6V1E1, ATP6V1E2, BLOC1S3, BSG, CANX, CAPN2, CBX6, CCND1, CCR4, CHAC1, CRKL, DOCK10, DUSP3, E2F1, EIF4B, EPHA5, FCGR2A, FNBP1, FRS2, GABARAPL2, GET4, GM2A, GNA13, GNA14, GNG2, GRK5, HK2, IKBKB, ITGB6, JAK2, JUNB, KCND3, KLF15, LDLRAP1, MAP2K2, MAPK1, MAPK3, MLST8, NAMPT, NCOA6, NIPAL3, NRAS, NUP214, NUP88, OPHN1, PAK1, PDK4, PHLDA1, PIK3C2B, PIK3R2, PIM1, PIP4K2A, PIP5K1A, PKN2, PLCE1, PNPO, PPM1A, PPP1CC, PPP2R1B, PRDX1, PRKACB, PRKCD, RAB35, RAB8B, RPS6KA1, RPS6KA2, S100A2, SH3D19, SH3GLB2, SLK, SPTLC3, ST3GAL3, TBC1D17, TBK1, TEAD1, TK2, TSC1, UBC, VPS37C, WASL

Column: 427_2023_709_MOESM4_ESM.xlsx-MITF_Targets_enrichment-Unnamed_16
Caption: goal, we first performed enrichment analyses on the lists of the known targets of **4**  Supplemental data file 4. GO analyses of TFs KLF4, MITF, NR3C1, and SOX2. (XLSX 2673 kb)
Genes (97): ACP5, ACTR3, AKAP10, AKAP13, AKT3, AP1G1, AP1S2, ARHGAP4, ARHGDIA, ATP6V0D1, ATP6V1D, ATP6V1E1, ATP6V1E2, ATP6V1G1, BCAP29, BMF, CCND1, CHMP4B, CTSL, CYTH1, DAPK1, DHRS4L2, DMD, DUSP4, DYNLL1, EIF4G1, FADS1, FNBP1, GAB1, GNA11, GNG5, GRB10, GRK4, HADH, HK1, HOXC13, HPCAL1, IER3, JAK1, JUN, JUND, KPNA2, LAMP2, MAP2K3, MAP3K14, MAPK1, MCF2L, MECOM, MEF2C, MEF2D, MLST8, MYBL2, NCOR2, NRAS, NRIP1, NT5M, OPHN1, PAK1, PDCD6IP, PDYN, PIM2, PKN1, PLA2G6, PLCG1, PRKACB, PRKAR1B, PRKCA, PRKCB, PRKCE, PRKCH, RAB3IL1, RAB8B, RBL1, RPS6KA1, RPS6KA5, RXRA, SCIN, SEMA6B, SH3PXD2A, SMPD1, ST3GAL4, STAT3, STAT5A, SYDE2, TBC1D15, TBC1D16, TGIF1, TNS3, TUBB3, UBB, UBTF, UVRAG, VAV3, VPS37B, WIPI1, XPO1, YWHAH

Column: 427_2023_709_MOESM4_ESM.xlsx-MITF_Targets_enrichment-Unnamed_17
Caption: goal, we first performed enrichment analyses on the lists of the known targets of **4**  Supplemental data file 4. GO analyses of TFs KLF4, MITF, NR3C1, and SOX2. (XLSX 2673 kb)
Genes (93): ABCC4, ACTN1, ACTR3, ADAM10, AKT3, AP1B1, AP1S1, AP1S2, ARAP2, ARFGAP1, ARHGDIA, ARHGEF10, ARHGEF7, ATG13, ATG3, ATP6V0E1, ATP6V1C1, ATP6V1D, ATP6V1E2, BCAR1, BNIP3L, CAPN2, CCND1, CFL2, CHMP4A, CTSL, DOCK10, DUSP4, EPHA6, ERBB3, FAM53B, FNBP1, FOS, GABARAPL2, GNA12, GNG4, GRK7, HSP90AA1, JAK2, KPNA2, LAMP3, LAMTOR5, LDHA, LONP1, MAPK1, MAPK3, MCF2L, MECOM, MEF2C, MLST8, NADK, NBN, NPM1, NRAS, OSBP, PATZ1, PHC2, PIK3CB, PLD3, PPARGC1A, PPP2R1B, PREX1, PRKACB, PRKAR2B, PRKCB, PRKCD, PRKCE, PRKCH, PTK6, RAB33A, RBL1, RCC1, RPS10, RPSA, RXRA, SCIN, SEC13, ST6GAL1, ST6GALNAC3, TAGAP, TEAD4, TGIF2, TRAF2, UBB, UBC, UPP1, VAV3, VPS37B, WWTR1, XYLB, YWHAH, ZFYVE16, ZNF10

Column: 427_2023_709_MOESM4_ESM.xlsx-MITF_Targets_enrichment-Unnamed_18
Caption: goal, we first performed enrichment analyses on the lists of the known targets of **4**  Supplemental data file 4. GO analyses of TFs KLF4, MITF, NR3C1, and SOX2. (XLSX 2673 kb)
Genes (95): ABL1, ADSL, AKT3, ANK3, ANXA2, AP1S1, ARFGEF2, ARHGEF11, ATG14, ATP6AP1, ATP6V0E1, ATP6V1E1, ATP6V1E2, ATP6V1G1, BCAS3, BCL11A, CALM1, CBX4, CD44, CFL2, CHAC1, CISH, COG1, CSNK1A1, DDIT3, DNM2, DUSP4, DUSP6, DYNC1LI2, ELOVL1, ERBB3, FADS1, FARP1, FLOT2, FRS2, GABARAPL2, GNA11, GNG5, HSP90AA1, IER3, IL10, IL6R, JAK1, KPNA2, KPNA3, KPNA4, LAMP3, LIN52, LRPPRC, MAP2K2, MAPK1, MAPK3, MCF2L, MEF2C, MEF2D, NOCT, NOG, NUP214, PAK4, PIAS4, PIP4K2A, PLCG1, PMAIP1, PRKACB, PRKAR1A, PRKAR1B, PRKAR2B, PRKCA, PRKCD, RAB33B, RAB4A, RAB5B, RALGDS, RNF43, RPS10, RPS6KA2, SEMA6D, SGIP1, SHB, SLC19A1, SLC22A11, SMPD1, SNX9, SPATA13, SREBF1, ST3GAL1, STK10, SYDE2, TERT, TFDP2, TGIF2, UBC, UBE2I, VPS37C, WIPI1

Column: 427_2023_709_MOESM4_ESM.xlsx-MITF_Targets_enrichment-Unnamed_19
Caption: goal, we first performed enrichment analyses on the lists of the known targets of **4**  Supplemental data file 4. GO analyses of TFs KLF4, MITF, NR3C1, and SOX2. (XLSX 2673 kb)
Genes (87): ABCC4, ABL1, ACOT7, AKT3, ANK2, ARHGEF18, ARSA, ATG14, ATP6V0C, ATP6V1E1, ATP6V1E2, AVPR2, CAV1, CBX2, CHMP4B, CREB3L2, CTSD, CUBN, DAXX, DNM2, DUSP3, DYNLL1, E2F1, E2F3, ELOVL4, EPS15L1, FIS1, FLOT2, FNDC3A, FRS2, FYN, GIT2, GNA11, GOLGA3, GPX1, GTPBP2, HLA-A, HNF4A, HSP90AA1, IFT88, ITFG2, ITGB8, JAK1, JUN, KPNA3, LAMP2, MAP2K2, MAP2K3, MAPK1, MAPK3, MEF2C, NCOA2, NCOR2, NOG, NUP214, PIP5K1A, PLCG1, PPARGC1A, PREX1, PRKACB, PRKAR1A, PRKCA, PRKCB, PRKCE, PRKCZ, RAB32, RAB5C, RARA, RBFOX2, RGS20, RPL35, RPS6KA1, RRAS, SLC12A7, SLC19A2, SMAD3, SMPD1, SP1, STAT3, STOM, STX4, TAGAP, TSC1, TSPYL2, UBA52, VAV3, WDR91

Column: 427_2023_709_MOESM4_ESM.xlsx-MITF_Targets_enrichment-Unnamed_20
Caption: goal, we first performed enrichment analyses on the lists of the known targets of **4**  Supplemental data file 4. GO analyses of TFs KLF4, MITF, NR3C1, and SOX2. (XLSX 2673 kb)
Genes (89): ACD, ADAM10, ADCY9, AGXT2, AP1S2, AP3S1, ARAP1, ARHGEF11, ARHGEF7, ARSA, ATG13, ATP6V0E1, ATP6V1C1, ATP6V1G1, CDH5, CERS4, CHMP3, COX7A2L, CSNK1D, CTSB, CUBN, DAPK1, DAXX, DUSP1, DUSP4, DUSP7, E2F1, E2F3, EIF2AK3, ENAH, EPS15L1, FLOT2, FRS2, FYN, GATAD2A, GBF1, GNA12, GNG4, GNG7, GRIA4, HMOX1, IER5, JUN, KPNA1, LAMP2, MAP2K2, MAPK1, MAPK3, MEF2C, MME, MMP2, MOGS, MYL9, MYO9B, NBN, NCOA2, NCOR2, NMNAT2, OPHN1, PDIA4, PDYN, PLCG1, PLEKHG2, PPARA, PRKACB, PRKCA, PRKCB, PRKCD, RAB33A, RGS9, RRAGC, SDS, SLK, SMURF1, SPHK1, SREBF1, SSR3, ST3GAL3, STOM, SYK, TAGAP, TBC1D2, TIAM1, TM4SF1, TRIM33, TSC22D1, TSG101, TSPYL2, UBC

Column: 427_2023_709_MOESM4_ESM.xlsx-MITF_Targets_enrichment-Unnamed_21
Caption: goal, we first performed enrichment analyses on the lists of the known targets of **4**  Supplemental data file 4. GO analyses of TFs KLF4, MITF, NR3C1, and SOX2. (XLSX 2673 kb)
Genes (86): ACSL1, ADCY9, AGAP1, ANK3, AP1S1, AP1S2, ARAP1, ARAP2, ARC, ARFGAP1, ARHGDIA, ARHGEF10, ATG13, ATG3, ATP6V1G1, BNIP3, CD247, CHMP4A, CPT1A, DDIT3, DUSP1, DUSP3, DYNC1LI2, E2F3, E2F5, FOS, FRS2, GAB1, HMOX2, HSP90AA1, HUS1, INPP4B, ITGB6, JUN, LBR, MAP2K2, MAP2K3, MAPK1, MAPK3, MEF2C, MLST8, MSN, MYL5, NFATC3, NRAS, NRG2, NUP210, NUP214, OPHN1, PARP16, PAX3, PCYT1A, PDE4B, PDIA4, PGM1, PIP5K1A, PIP5K1B, PLCB4, PLCG1, PPARD, PPM1A, PRKAR1B, PRKAR2B, PRKCA, PRKCB, PRKCD, PRKCE, RAB33B, RGS7, RRAGB, RRAGC, RXRG, SCO2, SEC13, SHMT2, SLC13A3, SLC25A16, SNX5, SREBF1, SRRM1, TRAF2, TRAPPC6A, TSC1, TXNRD1, USP9X, VPS37B

Column: 427_2023_709_MOESM4_ESM.xlsx-MITF_Targets_enrichment-Unnamed_22
Caption: goal, we first performed enrichment analyses on the lists of the known targets of **4**  Supplemental data file 4. GO analyses of TFs KLF4, MITF, NR3C1, and SOX2. (XLSX 2673 kb)
Genes (94): ABCG5, ACP5, ACTN1, ACTN2, ACTR3, ADCY9, AKT3, AP1S1, ARFGAP3, ARHGDIA, ARHGEF11, ARHGEF18, ATG13, ATP6V0A1, ATP6V0B, ATP6V0E1, ATP6V1G1, ATXN2L, BTD, CAD, CALM1, CARM1, CEBPB, CHMP6, CPT1A, CTTN, DGAT2, DNM2, DUSP6, DYNC1LI2, E2F3, E2F5, F2, FNDC3A, FOS, FRS2, GAB1, GABARAPL2, GDNF, GNA11, GNAL, GNG7, GTF2F2, HLA-A, IFT88, JUN, JUNB, MAP2K2, MAPK3, MED9, MEF2C, MPZ, NCOA2, NEDD4L, NFATC2, NPM1, NUP214, OBSCN, PARD3, PDE4A, PDGFA, PIP5K1B, PLCG1, PRKAR1A, PRKAR1B, PRKCA, PRKCB, PRKCD, PRKCE, PRKCH, PRPF38B, RABEP1, RHEB, RRAGD, SH3D19, SLC5A6, SLC6A19, SMAD3, SORCS1, TBC1D2, TF, TFEB, THEM4, TIAM1, TMOD1, TSC1, TUBB, TXNIP, VAV1, VPS18, WASF3, ZBTB17, ZCRB1, ZFYVE16

Column: 427_2023_709_MOESM4_ESM.xlsx-MITF_Targets_enrichment-Unnamed_23
Caption: goal, we first performed enrichment analyses on the lists of the known targets of **4**  Supplemental data file 4. GO analyses of TFs KLF4, MITF, NR3C1, and SOX2. (XLSX 2673 kb)
Genes (92): AAAS, ACP5, ADAM12, ADNP, AFG3L2, AP3S1, ARAP1, ARHGEF10, ATP6V0E1, BAZ1A, BCR, BLVRB, CAD, CASK, CGN, CHMP4B, CLIP1, CUBN, DNM2, DUSP3, DYNC1LI2, EIF2AK3, ELOVL4, EPAS1, EPN2, EPS15L1, FOS, FTL, GAB1, GADD45B, GNA11, GNG12, GNG7, GSR, HLA-A, HLA-G, HSPG2, JUN, KCNQ1, MAP2K2, MAP2K5, MAPK1, MAPK3, MCF2L, MEF2C, MITF, MLST8, MPZ, MTHFD1, MTHFD2, MYL9, NCOA3, NCOA6, NRG3, NUP210, PARP8, PCYT2, PHYH, PLCG1, PLEKHG3, PRKACB, PRKAR1B, PRKCA, PRKCB, PRKCD, PRKCE, RABEP1, RBL1, RBX1, RIN3, RRAGB, RRAGC, RRAGD, SHISA2, SLC6A19, SLC9A3, SMAD3, SND1, SORT1, STARD13, STAT1, STAT5A, TBC1D20, TICAM1, UBA52, UBE2I, VAV1, VGF, VPS18, VPS26A, WASF3, XRCC5

Column: 427_2023_709_MOESM4_ESM.xlsx-MITF_Targets_enrichment-Unnamed_24
Caption: goal, we first performed enrichment analyses on the lists of the known targets of **4**  Supplemental data file 4. GO analyses of TFs KLF4, MITF, NR3C1, and SOX2. (XLSX 2673 kb)
Genes (92): ACTN4, ACTR3, ALS2, AP3S1, ARFGAP1, ARHGAP10, ARHGEF7, ASIP, ATG14, ATG4B, ATP6V0E1, ATP6V1B2, CANX, CAV1, CTNNA1, CTSF, DAAM1, DAPK1, DAXX, DDX11, DGAT2, DNM3, DUSP7, FOS, FRS2, FTL, FYN, FZD4, GBF1, GDNF, GNA12, GNB2, HLA-G, HMGCS1, HPCAL1, HSP90AA1, HUS1, IQGAP3, KIT, KPNA2, MAP2K2, MAPK3, MAPKAPK3, MET, MITF, NBEA, NCOA3, NCOA6, NFATC1, NINJ2, NME2, NMNAT1, NPM1, NUP210, NUP93, OBSCN, PDE4D, PLCB4, PLD1, PPRC1, PRKACB, PRKAR1A, PRKCA, PRKCD, RBX1, RHEB, RHOF, RRAGB, RRAGC, SLC34A1, SMAD7, SP1, SPHK1, STARD13, STAT1, STAT5A, TAF12, TAGAP, TBC1D20, TFDP2, TGFB2, TGIF1, TRAF2, TRIB2, TRIM33, TXNIP, UBA52, VAV1, VAV3, WASF3, WDR91, ZC3HC1

Column: 427_2023_709_MOESM4_ESM.xlsx-MITF_Targets_enrichment-Unnamed_25
Caption: goal, we first performed enrichment analyses on the lists of the known targets of **4**  Supplemental data file 4. GO analyses of TFs KLF4, MITF, NR3C1, and SOX2. (XLSX 2673 kb)
Genes (93): ABCC2, ACSL1, AGRN, AMPD2, ANK2, AP1B1, ARAP1, ARFGAP2, ARHGEF10, ARHGEF9, BCAN, CAV1, CHMP2B, CSNK1D, CTSD, CTSF, CTTN, CYCS, DDIT4, DDX11, DLC1, DNM3, DUSP6, ELMO2, EPHA3, FASN, FKBP1A, FNBP1, FOS, GAB1, GAB2, GNAS, GNB1, GRIN2C, HSPA4, ID2, IGSF3, KCNIP3, LAMTOR2, LBR, LPL, MADD, MAP2K2, MAP2K3, MAPK3, MCAM, MEF2D, MX2, NAPA, NCOR2, NFKB1, NUP210, PARD3, PCYT2, PDE4B, PLA2G4C, PLIN3, PPFIBP1, PRKACB, PRKAR1A, PRKCA, PRKCB, PRKCD, PRKCE, PRKCZ, PRKD2, PSMA1, RAB35, RHOT2, RICTOR, RIN2, RPL23, RRAGB, RRAGD, RUNX1, SIRT1, SLC6A15, SMAD3, SP1, TGFB2, THEM4, TICAM1, TRAF1, TSC1, TWIST1, UBA52, VASP, VAV1, VAV3, WDR81, WWTR1, ZAP70, ZNF10

Column: 427_2023_709_MOESM4_ESM.xlsx-MITF_Targets_enrichment-Unnamed_26
Caption: goal, we first performed enrichment analyses on the lists of the known targets of **4**  Supplemental data file 4. GO analyses of TFs KLF4, MITF, NR3C1, and SOX2. (XLSX 2673 kb)
Genes (94): ACSL1, ACTL6A, ACTR3, AKAP9, ANXA2, ARC, ARHGEF11, ARHGEF3, ARHGEF7, ATG10, ATP6V0D1, AVPR2, BCR, BNIP3, CAMK4, CD8B, CFTR, CHMP4B, CSNK1E, CTSC, CTSD, DDIT4, DLG1, DNM2, DTNBP1, DUSP6, EMP1, FKBP1A, FOS, FYN, GABRG3, GNAO1, GNB4, GPCPD1, HLA-G, HSP90AA1, ID1, INSIG1, KIFC3, LAMTOR1, LIMK2, LPL, MAFK, MAP2K2, MCAM, MTAP, MX1, NCOA6, NFKB1, NINJ1, NME4, NR4A1, PCDH7, PDE4A, PDE4D, PHLPP1, PLCG1, PLEKHG4, PPIF, PRKAR1A, PRKAR2B, PRKCA, PRKCD, PRKCE, PRKCH, PRKD1, RAB35, RAB5C, RALA, RBL1, RBX1, RPL23, RRAGD, RXRG, SEMA7A, SLC11A2, SLC25A32, SLC34A1, SMAD3, SNAI1, SNX3, SPATA13, STAT3, SWAP70, TAX1BP1, TBC1D7, TERF2, TGFB2, TTI1, TWIST1, UBA52, VAV1, VAV3, VDAC1

Column: 427_2023_709_MOESM4_ESM.xlsx-MITF_Targets_enrichment-Unnamed_27
Caption: goal, we first performed enrichment analyses on the lists of the known targets of **4**  Supplemental data file 4. GO analyses of TFs KLF4, MITF, NR3C1, and SOX2. (XLSX 2673 kb)
Genes (86): ACSL6, ACTN1, ADCY9, ATG4B, ATP6AP1, ATP6V0C, ATP6V0D1, CAD, CAMK2D, CD44, CFTR, CHMP6, COPS7A, CTSB, CTSC, DCK, DDB2, DNM2, ELMO2, EPN2, FOS, FOSB, GADD45B, GATA2, HCK, HIP1R, MAML3, MAP2K2, MAPK3, MAPKAPK3, MOCS1, MSH6, MYH9, MYL9, MYO9B, MZF1, NCOA3, NFKB1, NFKBIA, NR1D1, NUP93, PDE8A, PGAM5, PIP5K1A, PLCB1, PLEKHG1, PLEKHG3, PLSCR1, PPARA, PPP1R15A, PRKACB, PRKAR1B, PRKCA, PRKCD, PRKD1, RCAN1, RICTOR, ROCK2, RPL22, RRAGD, SEMA6D, SKI, SLC16A10, SLC7A5, SMAD3, SNAI2, SNX4, SQSTM1, SRC, STAT3, SUMF2, SYK, TBC1D24, TBC1D7, TGIF2, TIAM1, TOMM7, TSC1, TSG101, TUBB, TUBG1, UBA52, VASP, VAV3, VDAC2, ZNF12

Column: 427_2023_709_MOESM4_ESM.xlsx-MITF_Targets_enrichment-Unnamed_28
Caption: goal, we first performed enrichment analyses on the lists of the known targets of **4**  Supplemental data file 4. GO analyses of TFs KLF4, MITF, NR3C1, and SOX2. (XLSX 2673 kb)
Genes (88): ACSL6, ADCY9, ADORA2A, ARAP2, ARC, ARHGAP10, ARHGAP26, ARHGEF11, ARSA, BIRC6, BLVRA, CALM1, CAMK4, CDKN2C, CFTR, CLIP1, CLPS, CP, CTSB, DEPDC5, DNM3, DSTN, DUSP6, DUSP7, EPS15L1, FGR, FOXO3, FRS2, GAB2, GNAO1, HBEGF, HIF1A, HMGA1, HUS1, ID3, KLF15, LAMTOR2, LCP2, LTBP4, M6PR, MAPK3, MAPKAP1, MARCKSL1, MED9, MTHFD1, MYO10, NBEA, NFKBIA, NUP50, NUP93, OXA1L, PAICS, PGAM5, PIP5K1B, PISD, PLA2G6, PLCG1, PLEKHG2, PLIN3, PPARD, PPM1A, PPP1R12B, PRKACB, PRKCA, PRKCD, RAB5A, RALA, RBX1, RPL22, RUNX1, SAP30, SEMA3C, SLC9A3, SMAD3, SNX2, SRC, ST6GALNAC3, TBC1D24, TIAM1, TRAF3, UBA52, UBE2V1, ULK3, VAV3, VDAC1, VPS33A, WIPI1, ZFPM2

Column: 427_2023_709_MOESM4_ESM.xlsx-MITF_Targets_enrichment-Unnamed_29
Caption: goal, we first performed enrichment analyses on the lists of the known targets of **4**  Supplemental data file 4. GO analyses of TFs KLF4, MITF, NR3C1, and SOX2. (XLSX 2673 kb)
Genes (89): ACAP3, ADAM10, ADCY9, AGPAT2, AKAP9, APRT, ARHGEF10, ARHGEF19, ARHGEF28, ARHGEF7, ARHGEF9, ARSA, ATG14, ATP6V0B, ATP6V0D1, BCL2, CDK4, CDK6, CHMP6, COX20, DHDDS, DNM3, DYNC1LI2, EIF4E2, FNBP1, FOS, FRS2, GAB2, GNS, GRK5, GSN, HCK, HSP90AA1, HSPG2, ITPR1, JAG2, LAMTOR1, LAMTOR4, LEMD3, MAPKAP1, MED9, MEF2C, MSH2, MTHFD1, MTHFD2, NEDD4L, NFKB1, NLGN1, NUP93, PDYN, PER1, PFN2, PIK3R3, PLCB1, PLPP3, PRKACB, PRKAR1A, PRKCB, PRKCE, PRKCH, PUM1, PXN, RAB38, RAB5B, RAB7A, RBL1, RIOX2, ROCK2, RRAGC, SGK1, SIRT1, SKAP1, SLC5A6, SLC7A7, SLC9B1, SMURF1, SQSTM1, STIP1, STXBP1, SUMF1, TF, TJP2, TRAF2, UBA52, UBE2N, VDAC1, VGF, VPS4A, ZNFX1

Column: 427_2023_709_MOESM4_ESM.xlsx-MITF_Targets_enrichment-Unnamed_30
Caption: goal, we first performed enrichment analyses on the lists of the known targets of **4**  Supplemental data file 4. GO analyses of TFs KLF4, MITF, NR3C1, and SOX2. (XLSX 2673 kb)
Genes (85): ACAP2, ADCY9, AFG3L2, APEX1, ARAP2, ARHGEF18, ATG13, ATP6AP1, ATP6V0B, ATP6V0C, COL4A2, COX7A2L, CTBP1, CTTN, DDB2, DKC1, DYNC1LI2, ELOVL6, FOS, GABARAP, GNB1, GNG12, GNS, GPRIN1, GRK4, IGF2R, INPP4B, IRF9, ITPR1, JUN, JUND, LAMTOR4, LTBP3, MAP2K2, MTHFD2, NFE2L2, NFKB1, NINJ1, NME1, NOTCH1, OBSCN, PDGFA, PER1, PER3, PGAM5, PIK3R2, PIN1, PISD, PLEKHG4, PRKCA, PRKCB, PRKCD, PSEN2, PTDSS1, PXN, RAB5C, RAN, RAPGEF1, RIN3, RRAGB, RUNX1, SEH1L, SGK1, SIRT1, SKAP2, SLC25A4, SLC7A8, SOCS3, SP1, SQSTM1, SRC, STAT1, SUPT3H, SYK, TEX2, TFDP2, TIAM1, TNIK, TRIB1, TWIST1, UBA52, VANGL1, VAV1, WASF3, ZNF395

Column: 427_2023_709_MOESM4_ESM.xlsx-MITF_Targets_enrichment-Unnamed_31
Caption: goal, we first performed enrichment analyses on the lists of the known targets of **4**  Supplemental data file 4. GO analyses of TFs KLF4, MITF, NR3C1, and SOX2. (XLSX 2673 kb)
Genes (81): ADCY9, ANLN, ARAP1, ARC, ARHGEF19, ARHGEF3, ATF4, ATG14, ATP6AP1, ATP6V0C, BCL2L1, BCR, BLOC1S4, CAMK4, CARM1, CDK5R1, COPS7A, COX7A2L, CTBP2, DCTD, DDIT4, DENND6A, DNM2, DYNLL1, EIF4E2, ETV5, FRS2, GAA, GAB1, GDNF, GNB1, GRK7, GYPC, ID2, IFNAR1, INPP4B, ITPR1, ITPR2, LAMTOR3, MALL, MAPKAPK3, MED27, MYO10, MYO5A, NFKBIA, NME1, NTHL1, PDE4D, PIK3R2, PIK3R3, PLD1, PLEKHG1, PLPP3, PLSCR1, PRKAA1, PRKCB, PRKCE, PRKCZ, PRPF38B, RAB33B, RAPGEF1, RBPJL, ROCK2, RRAGC, RUNX1, SEMA3B, SHMT2, SOCS1, SP1, SRRM1, STX16, TRAF4, TRIB1, TRIP6, TXNIP, UBA52, UBE2V1, UQCRC2, USP9X, VAV3, ZFYVE16

Column: 427_2023_709_MOESM4_ESM.xlsx-MITF_Targets_enrichment-Unnamed_32
Caption: goal, we first performed enrichment analyses on the lists of the known targets of **4**  Supplemental data file 4. GO analyses of TFs KLF4, MITF, NR3C1, and SOX2. (XLSX 2673 kb)
Genes (84): ALDH7A1, APBA1, ARAP1, ARHGEF18, ARHGEF7, BCR, BEAN1, BHLHE40, BLK, BLOC1S6, CARM1, CDK4, CFTR, CHMP6, CLPS, CTBP1, DAAM1, DHDDS, FMNL2, FSTL1, FTL, GAA, GATA6, GJC1, GNAI3, GNAS, HPD, HPX, HSP90AA1, HSPG2, ITPR2, ITPR3, JAG1, LAMTOR5, LEP, LRP2, LUC7L3, MAPKAP1, MAPKAPK3, MAPT, MED26, MYO9B, NCOR2, NFKBIA, NOTCH1, NUCLEOLIN, NUP42, PARD3, PDIA6, PIK3R2, PIK3R4, PIP5K1A, PLA2G10, PLCB4, PLD1, PLEKHG2, PRKAR1B, PRKCB, PRKCD, PRKCE, PRKCZ, RAB7A, RABEP1, RALA, RCOR1, RGS10, RIN2, RIN3, RRAGC, RRAGD, RXRA, SCO2, SDC4, SGK1, SLC11A2, SLC34A1, SLC5A9, SRC, SSR1, TEX2, TIRAP, TRAF3, TSC1, UCK2

Column: 427_2023_709_MOESM4_ESM.xlsx-MITF_Targets_enrichment-Unnamed_33
Caption: goal, we first performed enrichment analyses on the lists of the known targets of **4**  Supplemental data file 4. GO analyses of TFs KLF4, MITF, NR3C1, and SOX2. (XLSX 2673 kb)
Genes (79): ADCY2, ADORA2A, AP1B1, ARFGAP3, ARHGEF28, ATM, BAIAP2, BCL2L1, BHLHE40, BLOC1S6, CDK4, CDK6, CGN, CRY1, CTBP1, CTBP2, DAAM1, DLC1, DNM2, EGFR, FOXO3, FSTL3, GAB1, GNAL, GPR15, IMPDH2, ITPR1, ITPR3, KAT2B, LAMTOR5, LMNA, MAPKAP1, MAPT, NFKBIA, NRIP1, NTN4, NUCLEOLIN, ORAI1, PARD3, PDE4D, PI4K2A, PICALM, PIK3R2, PIK3R3, PIK3R4, PIP5K1B, PLCB1, PRKAA1, PRKAR1B, PRKCA, PRKCB, PRKCD, PRKCE, PRKCZ, PRKD1, PXN, RAB7A, RALA, RBP2, RHOQ, RRAGB, RRBP1, SCO2, SHANK2, SLC11A2, SND1, SNX2, SQSTM1, SRC, SREBF2, STUB1, SWAP70, TBC1D7, TCF7, TIAM1, TRIB2, UBA52, VAV1, ZKSCAN1

Column: 427_2023_709_MOESM4_ESM.xlsx-MITF_Targets_enrichment-Unnamed_34
Caption: goal, we first performed enrichment analyses on the lists of the known targets of **4**  Supplemental data file 4. GO analyses of TFs KLF4, MITF, NR3C1, and SOX2. (XLSX 2673 kb)
Genes (76): ALDOA, AP1B1, ARAP2, ARFGAP2, ARHGAP15, ARHGAP18, ARHGEF3, ATF4, ATP6V1B2, BCAR1, BLOC1S1, CACNA1D, CAMK1, CAT, CDK4, CDK6, CEBPB, CRY1, CTBP1, DDIT3, DDIT4, DHDDS, DLC1, DPM1, EGFR, EIF4G1, EPAS1, FOXO3, ID2, ITPR3, JUN, KIT, LEF1, LIPT1, LMNA, LPAR1, MSH6, MXD1, MYL5, NCOR2, NRIP1, NUP93, OBSCN, PDGFA, PI4K2A, PIK3R2, PIK3R3, PIK3R4, PLA2G10, PPARA, PRKAR1A, PRKAR1B, PRKCA, PRKCZ, PSEN2, PXN, RAB11FIP3, RAB5B, RGS12, RRAGB, SLC9A1, SMAD7, SNX2, SOAT1, SP1, SPHK1, SQSTM1, SRC, STXBP1, SUMF1, TRAF5, UBA52, UBB, VANGL1, VAV1, VGF

Column: 427_2023_709_MOESM4_ESM.xlsx-MITF_Targets_enrichment-Unnamed_35
Caption: goal, we first performed enrichment analyses on the lists of the known targets of **4**  Supplemental data file 4. GO analyses of TFs KLF4, MITF, NR3C1, and SOX2. (XLSX 2673 kb)
Genes (72): AAAS, AGO3, ARHGAP17, ARHGEF19, ARHGEF7, ATXN2, BCAN, BCL2L1, BLOC1S1, BLOC1S3, CARM1, CAV1, CDK4, CDK6, CFTR, CHMP4B, CKS2, DAAM1, DDIT3, DEPDC5, DPYD, DYNC1LI2, E2F1, EGFR, ENTR1, FGR, FOS, FOXO3, GNG12, HBEGF, INPP4B, ITPR1, ITPR2, ITPR3, JAKMIP1, LIMK2, LRBA, MACF1, MAX, MED25, MGLL, NBEA, NCOR2, NPC1, NRAS, NRG2, PDGFA, PIK3R2, PIK3R3, PKN2, PPARA, PRKAR1A, PRKD1, RAB11FIP4, RAB5C, RAD9A, RAPGEF1, RRAGD, RTN4, SLC9A1, SNAI1, SRC, SUMF1, TIAM1, TPH2, TRIB2, TRIM33, TWIST1, UBA52, UBB, UBC, WAS

Column: 427_2023_709_MOESM4_ESM.xlsx-MITF_Targets_enrichment-Unnamed_36
Caption: goal, we first performed enrichment analyses on the lists of the known targets of **4**  Supplemental data file 4. GO analyses of TFs KLF4, MITF, NR3C1, and SOX2. (XLSX 2673 kb)
Genes (66): ABL1, ABR, AGO4, ARHGAP10, ARHGEF18, ASCL1, ATG4B, BAX, BCL2, BDH1, BLOC1S1, BLOC1S3, CALM1, CDK4, CERS2, CHMP3, CHN2, CTNNA1, DVL2, DYNC1LI2, EFNA5, EIF4E2, EPAS1, ERBIN, EWSR1, FKBP1A, GABARAP, GFPT1, GNAO1, HCK, IQGAP3, MAPK1, MET, MMP14, NPC1, NPC2, NRAS, PAK1, PI4K2A, PIK3R2, PIK3R3, PIK3R4, PKN1, PLD1, PPL, PRKAA1, PRKAR1A, PRKCD, RALA, RRAGD, SHMT2, SNX5, SOCS2, SPOCK1, TRIB1, TUBB2A, TXNIP, UBA52, UBB, UMPS, VDAC2, VTI1A, WDR81, ZBTB2, ZNF318, ZNF394

Column: 427_2023_709_MOESM4_ESM.xlsx-MITF_Targets_enrichment-Unnamed_37
Caption: goal, we first performed enrichment analyses on the lists of the known targets of **4**  Supplemental data file 4. GO analyses of TFs KLF4, MITF, NR3C1, and SOX2. (XLSX 2673 kb)
Genes (68): ADCY9, AGPAT5, APH1B, ARAP1, ARHGAP15, ARHGEF9, ASAP1, ATP6V0D1, BCL2L1, BLOC1S3, CAMK4, CHMP4A, E2F1, E2F5, EIF4EBP1, EXOC4, FASN, FOXO3, GABARAP, GART, GGA2, HIF1A, ITPR2, ITPR3, LHB, MAPK1, MGLL, MYO1E, NF1, NPC2, NR1D2, NR4A1, NRAS, NUCLEOLIN, OBSCN, PACSIN2, PAK1, PCCA, PHLPP1, PIK3R2, PIK3R3, PLA2G4C, PRKAR2B, PRKCA, PRKCZ, RAB4A, RARB, RPL27, RPN1, SGK1, SKI, SMCR8, SNX9, SOCS2, SOCS3, SPATA13, STAT6, STUB1, TAF4B, TCF7, THEM4, TJP2, TSG101, TXNIP, UBB, UGCG, VDAC1, VTI1A

Column: 427_2023_709_MOESM4_ESM.xlsx-MITF_Targets_enrichment-Unnamed_38
Caption: goal, we first performed enrichment analyses on the lists of the known targets of **4**  Supplemental data file 4. GO analyses of TFs KLF4, MITF, NR3C1, and SOX2. (XLSX 2673 kb)
Genes (65): ABL1, ABR, ACOX1, ADA, ADCY9, ATP6V0C, ATP6V0D1, BAIAP2, BAX, C6, CALR, CHMP6, DAAM1, ELMO2, EPAS1, FCGR2A, FOXN3, FSCN1, FYN, GAB2, GAPDH, GNAL, GNB2, GPAT4, HBEGF, HMOX1, LEMD3, LPAR1, MAFB, MAPK1, MAPK3, NRAS, NTN1, PCK1, PFN4, PIGU, PIK3R2, PIK3R4, PIP5K1A, PLA2G6, PLD1, PPM1A, PRKAA1, PRKAR1B, PRKAR2B, PRKCA, PRKCZ, RAB21, RALA, REPS2, RHOBTB1, RPL27, RPL29, SDCBP, SFN, SMAD3, SNX5, SNX9, SPRY2, SQSTM1, SRC, UBB, UBC, ZC3HAV1, ZFP36L2

Column: 427_2023_709_MOESM4_ESM.xlsx-MITF_Targets_enrichment-Unnamed_39
Caption: goal, we first performed enrichment analyses on the lists of the known targets of **4**  Supplemental data file 4. GO analyses of TFs KLF4, MITF, NR3C1, and SOX2. (XLSX 2673 kb)
Genes (66): AAAS, APH1B, ARHGAP8, ARHGEF3, ARPC3, ATG101, ATM, ATP6V0C, ATP6V0D1, CD63, CYCS, EIF4EBP1, ELMO2, FGD1, FOXO3, FYN, GAB2, GAS6, GGA1, GNAI1, GNB1, GRN, IQSEC1, ITPR3, LRIG3, MAPK1, MAPKAP1, MET, NR4A1, NUP85, OMA1, PCCB, PDGFA, PIK3R3, PIP5K1A, PKP4, PLCB4, PLCG1, PLXNA2, PPARGC1A, PRKAR1A, PRKAR1B, PRKAR2B, PRKCZ, PTMA, RAB7A, RBL1, RHOT2, RICTOR, RPL29, RRAS, SEH1L, SNX5, SNX9, SPTBN1, SRC, TXN, TXNIP, UBA52, UBC, UBQLN1, VAC14, VAV1, WDR81, WWTR1, ZFP36L1

Column: 427_2023_709_MOESM4_ESM.xlsx-MITF_Targets_enrichment-Unnamed_40
Caption: goal, we first performed enrichment analyses on the lists of the known targets of **4**  Supplemental data file 4. GO analyses of TFs KLF4, MITF, NR3C1, and SOX2. (XLSX 2673 kb)
Genes (69): ABI1, ARHGAP1, ARHGAP12, ARHGEF7, ARSG, ASAH1, ATP6V0A4, ATP6V0D1, CCNB1, CD63, CFTR, CSK, DHDDS, DMD, DNM2, EGFR, EIF4G1, EPB41L2, FDX1, FZD4, GNS, HIF1A, HMOX2, ITGA6, ITPR1, KLC1, LPL, LRIG1, MAPK1, MAPK12, MAPKAP1, MDM4, MEF2D, MYL9, NACA, NR4A3, NRG3, NUP85, PIK3R2, PIK3R3, PIK3R4, PIP5K1B, PLCG1, PPARA, PPP1R1B, PPP3R1, PRKAA1, PRKAR1A, PRKD2, PRKD3, PSMA7, RAB7A, RALGDS, RAN, SDC4, SFN, SMURF1, SNX4, SNX9, SPATA13, SPTBN1, STX4, TBC1D13, TFDP2, TGFB2, THEM4, UBA52, UBC, VAV1

Column: 427_2023_709_MOESM4_ESM.xlsx-MITF_Targets_enrichment-Unnamed_41
Caption: goal, we first performed enrichment analyses on the lists of the known targets of **4**  Supplemental data file 4. GO analyses of TFs KLF4, MITF, NR3C1, and SOX2. (XLSX 2673 kb)
Genes (67): ABLIM1, AGPAT5, ASAH1, ASCL1, ATF4, ATG7, ATXN2, ATXN3, BIRC7, CAV1, CDC42EP3, CSK, DDX4, DNM2, DNM3, DOCK2, ELMO2, EPS15, FYN, FZD4, GABARAP, GAPDH, GBA1, GNB4, HMOX2, ID2, ITPR1, ITPR2, LDHA, LRP5, MAP2K5, MAPK13, MEF2D, MET, PARD3, PIK3R2, PIP5K1B, PLCG1, PPP3R1, PRKAG2, PRKAR1A, PRKD3, RAB3IP, RAB5B, RAD9A, RHOBTB2, RICTOR, RNF213, RPL27, RXRG, SCAI, SFN, SGMS1, SLC20A1, SMAD3, SNX5, SOCS7, SP1, SSR1, TBC1D14, TERT, THEM4, TIAM1, TTYH3, TXNIP, UBA52, WASF3

Column: 427_2023_709_MOESM4_ESM.xlsx-MITF_Targets_enrichment-Unnamed_42
Caption: goal, we first performed enrichment analyses on the lists of the known targets of **4**  Supplemental data file 4. GO analyses of TFs KLF4, MITF, NR3C1, and SOX2. (XLSX 2673 kb)
Genes (62): ABCB6, ABCB9, APH1B, ARHGAP10, ARHGEF7, ATF4, ATXN2, BCL2L1, CAMK4, CAV1, CYB5R3, DHX38, DYNC1I1, EXOC2, FYN, GBA1, GNB2, HCK, HOXC13, INPP5B, ITPR3, MAFF, MAP2, MAP2K5, MAPK1, MAPK3, MAPKAPK3, MAPKAPK5, MID1IP1, MMP15, MYH9, MYO5A, NRAS, PACSIN1, PAK1, PIK3R3, PIK3R4, PKN3, PLCB1, PLCG1, PLD1, PLD6, PPP3R1, RAB3IP, RAB5C, RALGDS, RICTOR, RPL27, SCAI, SEC24A, SEH1L, SHMT2, SMURF1, SNCA, SPTBN1, STAM, STAT5A, STUB1, TBC1D17, UBB, YAP1, ZFP36L2

Column: 427_2023_709_MOESM4_ESM.xlsx-MITF_Targets_enrichment-Unnamed_43
Caption: goal, we first performed enrichment analyses on the lists of the known targets of **4**  Supplemental data file 4. GO analyses of TFs KLF4, MITF, NR3C1, and SOX2. (XLSX 2673 kb)
Genes (66): ABCB9, ABI1, ABR, AKAP9, ALS2, ANAPC16, ARHGEF28, ATG101, ATP6V1C1, CALM1, CAP2, CBX8, CD247, CHGA, CHST11, CSK, EGFR, EIF4EBP1, FCGR2A, GIT2, GNS, GPAT4, GPM6B, GRIN2A, HBP1, IGF2R, JUN, KLHL24, MAML3, MAPK1, MAPK3, MMP17, MYO5A, NRAS, OSBPL11, PAK1, PFN2, PIK3R2, PIK3R3, PLA2G1B, PLA2G6, PLCG1, PPARGC1A, PRKD1, PRPF38B, RAB27A, RAB6B, RAB7A, RALGDS, REPS1, ROCK2, RRAS, SEH1L, SFN, SORT1, SPTBN1, STAT1, STK4, STUB1, TSG101, TTYH2, UBA52, UBB, UVRAG, VEGFB, WWTR1

Column: 427_2023_709_MOESM4_ESM.xlsx-MITF_Targets_enrichment-Unnamed_44
Caption: goal, we first performed enrichment analyses on the lists of the known targets of **4**  Supplemental data file 4. GO analyses of TFs KLF4, MITF, NR3C1, and SOX2. (XLSX 2673 kb)
Genes (63): ABL1, ADCY2, ANAPC16, AP3M2, ARHGEF28, ARPC3, BAIAP2, BCL2, CALM1, DYNC1H1, ECHS1, EHD1, EIF4B, ELMO2, EPAS1, EPS15, ERG, FBXO32, FGD4, FYN, GBA1, GBF1, GNB1, GNG2, GNS, HIF1A, HLCS, HYOU1, JAG1, JUN, MAP2K5, NEDD4L, NF2, NTRK2, PAG1, PARD6B, PIK3R2, PIK3R3, PLD1, PRPF38B, PSMB4, RAB27A, RAB7A, RBBP4, RICTOR, RPL29, SHB, SLAMF1, SLC3A2, SMAD3, SPATA13, SRC, STAM, STARD13, STAT1, SYT2, TBC1D15, TFAP2A, TRIM33, UBC, USP9X, WAS, ZFP36L1

Column: 427_2023_709_MOESM4_ESM.xlsx-MITF_Targets_enrichment-Unnamed_45
Caption: goal, we first performed enrichment analyses on the lists of the known targets of **4**  Supplemental data file 4. GO analyses of TFs KLF4, MITF, NR3C1, and SOX2. (XLSX 2673 kb)
Genes (58): AAAS, ABCB9, ABLIM2, AP3M2, ARHGAP17, ARHGAP18, ARHGAP4, ARHGEF7, ARL8B, ATP6V0A1, ATP6V0D1, ATXN1, BCL6, CGN, CSPG4, DAB2, EIF4EBP1, EPAS1, FOXO3, FZD4, FZD7, GADD45B, GGA2, GNAS, HIF1A, JAG1, JMJD7-PLA2G4B, JUND, M6PR, MAP2K5, MAPK12, MAPK3, MVB12B, NFATC3, NFKB1, NPAS2, NRAS, NUP85, PHC2, PIK3R4, PKN1, PKN2, PLCG1, PLPP3, PUM1, RASGRP3, REPIN1, REPS2, RHEB, RHOT2, STAM, STARD13, STAT3, STAT5A, TBC1D16, UBA52, UBB, VPS4A

Column: 427_2023_709_MOESM4_ESM.xlsx-MITF_Targets_enrichment-Unnamed_46
Caption: goal, we first performed enrichment analyses on the lists of the known targets of **4**  Supplemental data file 4. GO analyses of TFs KLF4, MITF, NR3C1, and SOX2. (XLSX 2673 kb)
Genes (59): AAAS, ACACA, AGPAT2, ASAP3, ATF4, ATG7, BAIAP2, BNIP3, CALR, CBX6, CDK17, CHMP2B, CHN2, CLN3, DCTN5, DOCK2, DTNBP1, DVL2, E2F1, EHD4, EPS15, GABARAP, GGA2, GJB2, GNG5, HBEGF, HIF1A, JAG1, LRRC1, M6PR, MAP2, MAPK13, MAPK4, MCAM, MICAL2, MVB12A, NFATC2, NFKBIA, NRAS, PIK3R2, PIK3R3, PKN1, PLCB1, PRKD1, PUM1, RALGDS, RELN, RHNO1, RRAS, SLC5A1, SLC66A2, SMAD6, SMURF1, ST3GAL4, STAT1, STAT3, STAT5A, TERT, TRAPPC3

Column: 427_2023_709_MOESM4_ESM.xlsx-MITF_Targets_enrichment-Unnamed_47
Caption: goal, we first performed enrichment analyses on the lists of the known targets of **4**  Supplemental data file 4. GO analyses of TFs KLF4, MITF, NR3C1, and SOX2. (XLSX 2673 kb)
Genes (60): AAAS, ABI1, ABL1, ACACA, AGAP1, ANAPC11, ARHGAP17, ARHGEF7, ARPC3, ATF4, ATG7, CALM1, CBX4, CHN1, CLN3, E2F1, EIF4EBP1, EXT1, GGA1, GJB2, GNG4, HIF1A, HIP1R, IKBKB, IQGAP3, JUND, KLF4, MAFF, MAPK1, MAPK12, MARK3, MCAM, MEF2D, NFATC1, NR4A1, NRAS, PAG1, PDE7A, PIK3R2, PLD3, PNPO, PRKAR2B, PSMB2, PTPN1, RAB4A, RAB5B, RAB7A, RCC2, SEH1L, SET, SLC5A4, SMAD7, STAT3, STAT5A, TF, TGFBI, TRAP1, UBE2N, VEGFB, ZBTB16

Column: 427_2023_709_MOESM4_ESM.xlsx-MITF_Targets_enrichment-Unnamed_48
Caption: goal, we first performed enrichment analyses on the lists of the known targets of **4**  Supplemental data file 4. GO analyses of TFs KLF4, MITF, NR3C1, and SOX2. (XLSX 2673 kb)
Genes (59): ABI1, ANAPC11, ANAPC16, ANKRD27, ATG101, ATP6V1H, BAIAP2, CALM1, CBX2, CHMP2B, CYB5R2, DEDD2, DVL2, DYNC1I1, EEF2, EPB41, FGD1, FKBP1A, GGA1, GJB1, GNG7, GREB1, HBEGF, HELZ2, HMGA1, IQGAP3, JUN, KLF9, MAP2K5, MAPK13, MAPK3, MEMO1, NEDD4L, NEU1, NFKB1, NPAS2, OSBPL1A, PDE7A, PIP5K1A, PKN2, PLD6, PLK1, PLXNA2, RALA, RASAL2, RCC2, RICTOR, RRAS, SHH, SPP1, SPTBN1, SRGAP1, STAM, TF, THEM4, TOMM7, TRPM7, UCK2, WAS

Column: 427_2023_709_MOESM4_ESM.xlsx-MITF_Targets_enrichment-Unnamed_49
Caption: goal, we first performed enrichment analyses on the lists of the known targets of **4**  Supplemental data file 4. GO analyses of TFs KLF4, MITF, NR3C1, and SOX2. (XLSX 2673 kb)
Genes (57): AAAS, ABR, AGPAT3, AGT, ASAP1, ATG101, ATM, BCAR1, BCL2, C1GALT1, CALM1, CD200, CSK, CTBP2, DEDD2, DENND4B, DNAL4, DVL3, E2F3, FGFR4, FKBP1A, GJB1, GNA13, HAS2, HELZ2, HMOX1, JAG2, JUND, MAPK1, MAPK3, MAPKAP1, NEU1, NEU3, NFKB1, NFKBIA, NR4A1, PIK3R3, PKN1, PLA2G6, PLK1, PSAP, PSMB3, PTK6, PUM1, RAB4A, RAB5A, RAB5C, SKI, SLIT1, STAM, STARD13, SYNJ2, TF, TRPM1, TUBA1B, UBC, UVRAG
